Source: Rummagene, which extracts columns of genes from supplementary tables. Genes are given as human symbols even where the study used another organism, and not in the table's order.

Genes (12): MMP12, MMP13, MMP14, MMP17, MMP2, MMP3, MMP7, MMP8, MMP9, TIMP1, TIMP3, TIMP4
Column: fcvm-10-1248561.nxml--MMP
Caption: TIMPs in AAA tissues has demonstrated their spatial and temporal profile, including cell-type expression (**Table 1**)  MMP expression in human AAA tissues and plasma, alongside results of in vivo animal studies evaluating the effects of genetic deficiency for select matrix metalloproteinases (MMP) or tissue inhibitors of metalloproteinases (TIMPs) on AAA formationMMP-1MMP-2Mmp2 −/−MMP-3MMP-7MMP-8MMP-9Mmp9 −/−MMP-12Mmp12 −/−Mmp12 −/− (mac−specific)MMP12 (mac over−expression)MMP-13MMP-14Mmp14 SNP (Y573D)MMP-17TIMP-1Timp1 −/−Timp1 over−expressionTIMP-2TIMP-3Timp3 −/−TIMP-4

Paper: PMC10549934
